Paper: PMC9386181
Source: Rummagene, which extracts columns of genes from supplementary tables. Genes are given as human symbols even where the study used another organism, and not in the table's order.

Column: Table5.XLSX-IMF-Unnamed_1
Caption: Click here for additional data file
Genes (95): ACOT12, ADAMTS2, ADCY5, ALPK3, ANKRD33B, AP3B2, ATG10, ATPSCKMT, BYSL, C6orf132, CCDC50, CCND3, CCT5, CDCA8, CELF2, CKMT2, CMBL, CPEB1, CRTC3, CTNND2, DAP, DNALI1, EPHA10, FGF12, FOXP4, FRS3, GJC2, GNL2, GRIK3, GRM6, GUCA1A, GUCA1B, GUK1, H2AC25, H2BC26, H3-4, HACD2, HSPBAP1, IBA57, INPP5B, IQGAP1, MANEAL, MARCHF6, MDFI, MEAF6, MED20, MGAT5B, MRPL55, MRPS10, MTF1, MYLK, NFYA, PARP14, PDE8A, PDIA5, PGC, RASGRF2, RNF187, ROPN1L, RPS17, RSPO1, SEC11A, SEC14L1, SEC22A, SEMA5B, SEPTIN9, SLC28A1, SLC49A4, SNIP1, SSBP2, TAF8, TFEB, TMC6, TMC8, TNRC6C, TOMM6, TREM1, TREM2, TREML1, TREML2, TRERF1, TRIM11, TRIM17, USP49, WDR73, YRDC, ZC3H12A, ZCCHC9, ZFP2, ZNF354C, ZNF454, ZNF592, ZNF774, ZNF879, ZSCAN2

Column: Table5.XLSX-BFT-Unnamed_1
Caption: Click here for additional data file
Genes (68): ANO2, ARF1, ATP13A1, AVP, CAST, CD9, CILP2, CPXM1, DDRGK1, EBF4, EFL1, ELF2, ERAP1, ERAP2, FASTKD5, FSD2, GATAD2A, GMIP, HOMER2, IDH3B, IGSF11, ITPA, JMJD4, LIX1, LNPEP, LPAR2, LZTS3, MAML3, MAU2, MEX3B, MGARP, MGST2, MRPS26, NAA15, NDUFA13, NDUFC1, NOCT, NOP56, NTF3, OXT, PBX4, PCED1A, PLEKHG6, PRSS38, PTPRA, RAB33B, RAMAC, RIOK2, SCNN1A, SETD7, SNAP47, SNRPB, STK35, SUGP1, TGM3, TGM6, TMC2, TMEM239, TNFRSF1A, TSSK6, UBOX5, UPK1B, VPS16, VWF, WHAMM, WNT3A, WNT9A, ZNF354B

Column: Table9.XLSX-IMF-Unnamed_5
Caption: Click here for additional data file
Genes (96): ADCY5, AFMID, ALPK3, ARNT, ATP13A1, ATPSCKMT, B3GAT1, BCL7B, BLM, CAPN3, CCDC68, CCER2, CCNDBP1, CD58, CFAP298, CFAP91, CHP1, CKMT2, CMBL, CRTC3, CUL9, DAP, DNAH17, ECHDC3, FAM151B, FANCI, FBXW8, FOXO3, FOXP4, FSD2, GALNT1, GANC, GDPGP1, GLO1, GOLGA5, HAPLN3, HAUS2, HNRNPC, HSPBAP1, IBA57, IQCB1, IQGAP1, KLC4, KLHDC3, LARP7, METTL23, MFAP1, MFSD11, MRNIP, MYH1, NFYA, NRXN2, NUDT16, OARD1, PAK6, PARVB, PDE8A, PECR, PGS1, PHF2, PMPCB, PPP1R12B, PRAP1, PRPSAP1, QRICH2, RIOK2, RNF13, RNF130, RSL24D1, RTF1, SEC14L1, SEMA5B, SERINC5, SETMAR, SLC49A4, SMCO4, SNAP47, SQSTM1, SRP54, SSH1, ST6GALNAC2, TBC1D9B, TGM5, TMEM87A, TTBK2, UCHL5, UNC13D, WDR41, WHAMM, ZCCHC9, ZFP2, ZNF354B, ZNF354C, ZNF592, ZNF774, ZSCAN2

Column: Table9.XLSX-BFT-Unnamed_5
Caption: Click here for additional data file
Genes (48): AKIRIN2, ARSK, BMP1, BORCS8, C1R, CDK1, CRTC1, DCAKD, EBF4, EIF3CL, ERAP1, ERAP2, FASTKD5, FBXW8, FSD2, HAPLN3, HTATIP2, IBA57, ING4, ITPA, JMJD4, KCNA5, KCTD15, LCN1, LDHD, LIX1, MAML3, MAVS, MGARP, MGST2, MLF2, MRPL51, MRPS26, NCAPD2, NDUFC1, PCED1A, PLBD1, PMF1, PRMT3, RAB33B, RFXANK, SNAP47, SUGP1, TAPBPL, TMEM161A, WHAMM, YJEFN3, ZSCAN2
